Paper: PMC5793815
Gene lists read by software from the paper's tables and supplementary files (Rummagene). Names were converted to human gene symbols, whatever the organism studied; row order is not kept.

Column: pyx083_suppl_supplementary_table_2.docx-0-Elements_in_IFN-α_5000_pg_mL_only_vs_vehicle_1
Caption: Click here for additional data file
Genes (469): ABCC9, ABHD15, ACTR5, ACYP1, ADAMTS16, ADGRG1, ADGRV1, ADM, AFAP1L1, AGTRAP, AJUBA, AKAP3, ALPG, ALX3, ANKDD1A, ANKFN1, ANKRD30BL, ANKRD44, ANOS1, APC, APOBEC1, APOBEC3D, APOL2, AQP2, AQP4, ARHGEF2, ARMC2, ARMC3, ASCL1, ASNS, ATCAY, ATP1A2, ATP2B2, ATRNL1, BACE2, BCHE, BCL11A, BCL2L12, BEX1, BGN, BHLHE41, C11orf87, C1QL1, C1QL3, C1QL4, C1R, C1S, C1orf198, C2, C3, C3orf62, C6orf62, CA14, CABCOCO1, CALB2, CAMK2N1, CASP1, CASTOR2, CBX2, CCDC136, CCDC144A, CCDC177, CCDC30, CCND1, CCNP, CCR1, CD180, CD24, CD34, CD38, CD6, CD68, CDK10, CEP97, CFAP418, CFAP52, CFAP54, CFB, CHAC1, CHD3, CHRNA1, CHST6, CITED1, CLDN1, CLGN, CLVS2, CMIP, COL1A2, CPM, CPNE5, CPZ, CRB1, CRY1, CRYM, CSAG3, CX3CL1, CX3CR1, CXCL10, CXCL12, CXorf38, DACT2, DAPL1, DCLK2, DCX, DGLUCY, DHX34, DLGAP2, DLL3, DLX5, DLX6, DNAI1, DNAI4, DPY19L3, DRD4, DST, DUSP16, DUSP4, EBI3, ECH1, EDN1, EDNRB, EEF1G, EHD4, ELAVL3, ELAVL4, ELF4, ELMO1, EMID1, ENKUR, ENOX1, ENPP2, ERAP2, ESRRA, ETV1, EXTL2, FAM110B, FAM111A, FAM124A, FAM194C, FAM81B, FBXO21, FBXO9, FCGR2B, FGF11, FGF2, FGFBP2, FHDC1, FJX1, FLT3LG, FOSL1, FPR1, FRAT2, FREM2, FRZB, FSD1L, GAD2, GADD45G, GAP43, GATM, GBP2, GBP3, GDPD2, GFOD1, GLCCI1, GLUD1, GMPR, GOLGA6L10, GP5, GPATCH11, GPD1, GPR155, GPR158, GPX8, GSTM3, GYG2, H1-0, H1-5, H2AC21, H2BC18, H4C4, H4C9, HDAC5, HES7, HEY1, HNF4G, HTR6, HUNK, HYDIN, ICAM1, IER3, IFI30, IFT22, IGBP1, IGFBP3, IGFBPL1, IL31, IMMP1L, INHA, INKA2, INSM1, IQGAP2, IRF1, ITGA11, ITIH4, ITPKB, JHY, KANK4, KCNIP1, KCNJ10, KCNJ2, KCNQ2, KIF26B, KLHDC8A, KLK10, KRT24, KRT71, KRT72, KRT75, KRT80, KRTAP19-4, LARGE1, LARGE2, LDLRAD4, LGALS14, LGR6, LILRA3, LILRA4, LLGL1, LRP1B, LRRC2, LRRC9, LRRN2, LRRTM2, LRTOMT, LSAMP, LUM, LYPD8, LYRM4, MAGEC1, MAOB, MAP1A, MAP3K11, MAPK4, MAPT, MARCKS, MASTL, MDM2, MEGF8, MET, MICA, MICAL1, MICB, MMP16, MMP2, MMP24, MMRN1, MOB3B, MOXD1, MPHOSPH10, MPPED2, MPST, MRGPRX3, MROH2A, MT2A, MTURN, MZF1, NAMPT, NAT2, NBPF20, NEFL, NFE2L3, NFKBIA, NHERF1, NOCT, NOP53, NOPCHAP1, NPIPA1, NPIPA3, NPIPA5, NPY, NR2F1, NUP210, NYNRIN, OGDHL, OGFR, OGN, OLFML1, OLFML3, OLIG1, OR2A2, PABPC1L2A, PAG1, PAGE1, PAQR5, PARP10, PARP6, PATL1, PC, PCCA, PCDH19, PCDHB9, PDE3A, PDLIM1, PGAP1, PHF11, PHYHIPL, PIDD1, PKD1, PKIA, PKP1, PLAUR, PLEKHA6, PLEKHG3, PLEKHM1, PLPPR3, PLPPR4, PLXDC2, PLXNA4, PMP2, PNRC1, POLR3G, POU5F1B, PPARG, PPEF1, PPIP5K1, PPP1R1B, PRSS2, PSME1, PTBP3, PTCHD1, PTK2B, PTPN20, PTRHD1, RAB9A, RADX, RANBP3L, RASD1, RASGRP3, RBCK1, RBMXL3, RCBTB2, REEP4, REPIN1, RGS8, RIMKLA, RLBP1, RNF180, RNF31, ROBO1, ROBO2, RPL37, RPS4Y2, RTP4, S100B, S1PR1, SACK1G, SCGN, SEC11C, SECTM1, SEL1L3, SERPINA10, SERPINE2, SERPING1, SHF, SHISA5, SIGLEC15, SLC12A6, SLC15A2, SLC15A3, SLC16A4, SLC1A5, SLC25A16, SLC25A2, SLC47A1, SLC47A2, SLC4A4, SLC6A1, SLC6A11, SLC7A5, SLC7A6OS, SLCO4A1, SMAD9, SMDT1, SMOC1, SNAI1, SNAP25, SNN, SNURF, SNX29, SOCS1, SOX4, SPACA1, SPAG1, SPANXC, SPARCL1, SPATA7, SPINT1, SPON1, SQOR, ST18, ST8SIA5, STAP2, STK32A, SULT1C4, SYNE2, TAC3, TAGLN3, TAPBP, TAPBPL, TAS2R19, TAS2R46, TBXAS1, TC2N, TCEANC2, TENT5A, TFPI2, TGFA, TGFBR3L, THEMIS2, THSD1, TIAM1, TMEM130, TMEM140, TMEM35A, TMEM62, TMSB15A, TNFAIP2, TNFAIP3, TNFSF10, TOX3, TPPP3, TPRX1, TPST1, TRIM2, TRIM5, TRIM6, TRIM9, TRIP13, TSHR, TSPYL5, TTC21B, TTC33, TTC9, TTYH2, TUNAR, UNC93B1, USP29, VAV1, VCAM1, VCX2, VLDLR, WDFY1, WDR38, WHAMM, WNT8B, ZC3H12C, ZCCHC2, ZNF10, ZNF239, ZNF296, ZNF302, ZNF474, ZNF517, ZNF548, ZNF615, ZNF836, ZNRF2, ZNRF4, ZXDA

Column: pyx083_suppl_supplementary_table_3.docx-0-Elements_in_common_between_IFN-α_500_pg_mL_vs_vehicle_and_IFN-α_5000_pg_mL_vs_vehicle_1
Caption: Click here for additional data file
Genes (183): ACO1, ACSL5, ADAMTS15, ADAMTS9, ADAR, AGRN, ALOX5, AMBN, ANKRD34B, APOL6, ARMH4, ASPA, ATP10B, B2M, B3GALNT1, BRINP1, BST2, CAPN6, CAPS, CDC14B, CDS1, CIMIP5, CLEC19A, CMPK2, CNR1, COA8, COL8A1, CRMP1, CXCL16, DAGLA, DDX60, DDX60L, DHX58, DIPK1C, DMAC2, DOC2A, DTX3L, EIF2AK2, ELFN1, ERAP1, ESPN, ETV7, FAAP24, FAR2, FBLIM1, FBXO6, FEZF1, GBP1, GNG3, H4C13, H4C8, HELZ2, HERC5, HERC6, HLA-A, HLA-B, HLA-C, HLA-DQA1, HLA-E, HLA-F, HLA-G, HSD17B14, IFI16, IFI27, IFI35, IFI44, IFI44L, IFI6, IFIH1, IFIT1, IFIT2, IFIT3, IFIT5, IFITM1, IFITM2, IFITM3, IGFBP5, IRF7, IRF9, ISG15, KBTBD3, KRT78, LAP3, LGALS3BP, LPXN, LRTM1, LY6E, MAGEB16, MFAP2, MFAP5, MOV10, MT1F, MX1, MX2, NLRC5, NMI, NNMT, NPTX2, NR4A3, NT5E, NXNL1, OAS1, OAS2, OAS3, OASL, PARP12, PARP14, PARP9, PCDH18, PCDHB3, PDCD1LG2, PGAM2, PIRT, PLA2G2F, PLAAT4, PLCH2, PLN, PLSCR1, PML, PNPT1, PPM1K, PRSS35, PSMB8, PSMB9, PSME2, RAB13, RARG, RIGI, RNF213, RPS3A, RSAD2, SAMD9, SAMD9L, SAMHD1, SERPINA2, SERTAD4, SFMBT1, SH2D2A, SHFL, SKA1, SLC16A14, SLC27A2, SLC43A2, SLC44A5, SLC7A11, SLCO1C1, SLFN5, SLN, SMR3A, SP100, SP110, SPATS2L, SST, ST8SIA3, STAT1, STAT2, SULF2, TAP1, TAP2, TDO2, TDRD7, TESC, TLR3, TMEM229A, TNFRSF10D, TRANK1, TRIM14, TRIM21, TRIM22, TRIM25, TRIM69, UBA7, UBE2L6, USP18, WARS1, XAF1, XKRX, YME1L1, ZC3HAV1, ZKSCAN3, ZNF132, ZNF530, ZNFX1

Column: pyx083_suppl_supplementary_table_1.docx-0-Elements_in_IFN-α_500_pg_ml_only_vs_vehicle_1
Caption: Click here for additional data file
Genes (112): ADAMTS3, ADARB1, AGAP2, AKR7A3, ALDH5A1, ALPK3, ANKRD1, ANXA3, ATP1A3, BATF, BHLHA15, CA13, CASP7, CCL25, CHCHD1, CHRM4, CMC2, CNN1, CSDC2, CXCR3, CYB561A3, CYP4F11, DAZL, DIPK1A, DNAAF19, DND1, DOCK11, DPEP2, EIF4B, EPSTI1, EVA1B, F7, FAM185A, FAM9C, FCRL5, FIBCD1, GASK1B, GBP4, GLYATL2, GOLGA8R, GPR42, GRHL3, HEY2, HOXD9, IGFL3, ITIH5, KCNA1, KLHL34, KRTAP10-11, LMX1B, LPAR1, MAL2, MCIDAS, MCTP2, MMP14, MND1, MSANTD1, MSRA, MSTO1, MTBP, MTX3, MUC1, NBPF26, NCR1, NEK9, NPL, NT5C1A, OR4C45, OR4K13, OR4N5, OR4S1, OR52E6, OR52E8, PCMTD2, PDE10A, PLEKHG4, POTEG, PPIE, PRSS3, PSORS1C2, PTK6, RNF113A, RPL23, RPL26L1, RUMY3, S100A13, SCAND3, SCGB1D2, SCGB2A1, SELL, SLC2A9, SLC33A2, SLC67A1, STARD9, TBC1D3, TENT5B, TES, TEX15, TFF3, TIGD5, TMEM17, TMEM86A, TPH1, TRIM77, UIMC1, WDR20, WDR7, XKR5, ZNF300, ZNF714, ZNF804B, ZSCAN22

Column: pyx083_suppl_supplementary_table_4.docx-0-Validation_of_genes_regulated_by_IFN-α_500pg_ml_only_vs_vehicle
Caption: Click here for additional data file
Genes (10): AKR7A3, AQP4, CASP1, CCND1, HDAC5, PIDD1, S100A13, TFF3, TMEM86A, TPH1
